Gene lists read by software from the paper's tables and supplementary files (Rummagene). Names were converted to human gene symbols, whatever the organism studied; row order is not kept.

Genes (551): ISG20 RIMBP3 HOXB6 PPP1R3B ITGAX ZC3H12A C17orf107 MXRA7 PAK1 RASSF5 PTGS2 QDPR RFLNB DENND2B IFI44L HIF1A TIMP1 IFRD1 TACSTD2 LMNB1 FAM120C BBC3 PRUNE2 RBKS CEACAM4 ALG9 MBOAT7 CDCA7L TMEM229B C8B SLC7A11 DNASE1L3 LAMA1 MNMIP1 TFDP1 DYSF IL18R1 MMD CYTH4 ATP2A3 P2RY2 FABP4 TNFSF14 C16orf95 STAT4 CYP1B1 R3HDM4 EPAS1 IL10 CEMIP FGD4 PADI2 JPH4 PROK2 SMAD1 ORM2 AMPD3 P2RY6 TPST1 SIGLEC1 NEFH S100A12 CTSF SPACA6 ECHDC2 GALNT14 APOBEC3B LIMK2 TPSAB1 DNAJB5 GCNT1 PFKFB3 GGTLC1 GNG4 ATP2C2 RLF CEBPE PID1 CXCR1 DDIT4 TAMALIN CAVIN1 ANGPTL4 MINDY1 TFF3 SDC1 CIRSR TRPM2 CXCL8 PGLYRP1 KREMEN1 ARAP3 CLCN4 TAGAP CCNJL ACO1 TMEM88 SIGLEC10 TSC22D3 HIC1 GPD1 GBP3 CD55 CCL2 IL6R PLEKHB1 CBFA2T3 IL3RA ATP1B1 ADAM19 MTSS1 SEMG1 SHISAL2A TNFRSF9 HPGDS KCNJ15 TMEM45B MMP7 HAS1 KANK1 TNFAIP6 MMP10 SLPI DEFA3 CES1 SERPINB2 CYP4F2 ITGB3 AGO2 PDLIM7 SPIRE2 CC2D2A BCAR3 TCP11L2 IL1RAP ORM1 RHOH TNFSF15 CHD3 NTNG2 EPB41L4A IER3 ZNF445 MEFV LAMB1 GPR183 YPEL3 ZNF395 SLC45A4 GK JARID2 DOCK5 TET2 RGL4 TPSD1 PREX1 NEDD9 MGAT3 LRRK2 GNG11 PDE1B SIPA1L1 GLDN TRERF1 SLITRK4 SLC37A3 NECAP1 TMEM71 ITLN1 ACKR3 DAPK2 SLC22A5 ICAM1 ARG1 STEAP4 BCL6 CST7 HDC HES4 LY86 ZNF165 COL18A1 QPCT GHRL EMP2 C11orf96 EPOP UPB1 NOTCH3 CLEC5A LAMB3 LMTK1 BACE1 CCR3 TESC PTP4A3 SFN TUBA4A UNC5B FPR2 B3GNT8 NCR3LG1 RAMP1 SERPINB9 IRF1 IL2RA DBN1 SLC44A1 CLEC4D PHOSPHO1 LGALS2 SLC1A7 MMP12 CDC42EP2 HADH CSF1 PPBP CYP4F3 TLN1 VGF STAB1 PDE4B TNFRSF8 ZDHHC8 MGAM MAN2A2 TRAF3IP3 CFAP45 TRAF1 HCAR3 FOLR1 KCNN4 FCAR ASPRV1 VSTM1 CYP4F8 VPS37B IGFBP2 S100P CPA3 PHC2 FECH AREG ADA PMAIP1 VEGFA GGT5 B3GNT5 PER1 PLK3 S1PR3 CKAP4 PDE2A RESF1 THEM6 PLAAT1 PRR7 SDE2 CEACAM1 OSBPL8 CSF3R CCDC71L ELAPOR1 PICALM PLIN5 CYSTM1 CMTM2 IL33R LDHB LIPN ZEB1 CRYAB SLCO4A1 TEX14 RAB37 LILRA3 FAM89A RUNX3 SPARC ADAM8 DEFA4 CCL17 ANOS1 IGSF6 GLT1D1 IDO1 ST8SIA4 G0S2 NUPR1 APOC2 PRKCB BMP6 MECR CLEC10A IVNS1ABP GFRA2 TLR7 INSIG1 PTPN7 LTF CRLF2 SLC16A10 MDK SLC2A14 CABLES1 PHLDA3 IL1RN NRG1 PILRB STK26 DRC1 RGL2 TKTL1 MYO1A PNPLA3 H2AC21 MVB12B CFLAR FFAR4 SLC19A3 CXCL1 TRIB1 LIMA1 PELI1 NFE2 GEM C16orf54 SLCO2B1 BCAR1 KLF2 ICOS TMEM154 DDIT3 CTSC CHST7 SYNPO FRMD4B PNRC1 HSPA6 PPP1R15A CHDH BASP1 RMND5A ADORA2A H2AC6 ATP8B4 PRDM8 CYTIP EGR3 SPHK1 SOBP NLRP3 P2RY8 TSEN2 PRSS21 MMP1 CCL7 CREB5 ENPP3 KCNAB1 MUCL1 DDIAS KRT23 MARCKS FIGNL2 RIPOR2 SULF2 USP18 HCAR1 BTNL8 TNIP1 TRIM14 APOBEC3A CHSY1 H2AC19 SNAI1 RYBP HS3ST3B1 GGTLC2 CHI3L1 PELI2 NIPAL4 PRAG1 DUSP4 ICAM3 CSGALNACT1 PI3 GCH1 PNPLA7 PHF20L1 INPP5A RGS2 LAMP3 SAMSN1 MARCKSL1 IRAK3 KCNK5 PACSIN2 TREML2 BIRC3 ALDH2 ADGRG3 KCNJ2 PPIF AOC3 CFP MXD1 DNAH17 CHST15 SLAMF1 ATG2A MAMLD1 IL1R2 P2RY14 MATK SYNE2 CSF2RB RMDN3 ASB2 DPYSL3 NANOS3 MAFF LRG1 AR NFIA ZFP36L1 ITPRIP EDN1 SPINK1 ADGRE3 PLEKHG2 TMEM178B ACVRL1 LRRC70 STMN1 USP10 HPR FOXQ1 GCHFR CSGALNACT2 SEC14L1 CPNE5 H2AC17 GPR84 LIF ABTB1 TGM3 TMEM121B ERN1 CPE REPS2 SELL ANTXR2 ASGR2 LAD1 INHBB MYB UBALD2 SLAMF7 ZNF365 PIM2 DDX3Y H2AC8 HECW2 MCTP2 ARHGEF40 MET SEMA4C SH2D3A HES2 RBP4 CEBPA CCL1 PLAAT3 SIDT2 ADGRG1 TPD52L1 SLC25A37 GPR132 FFAR2 IL1R1 ZC3H12C EBI3 PPIC ADM SYNJ2 IFITM1 SHROOM3 GNG7 CAMP LDLR GOT1L1 ATP8B3 HTRA1 RASSF2 PTGER2 ADISSP TNFRSF10C MMP9 SPAG9 SLC7A5 THBS1 CASS4 FFAR3 TRH SLC47A1 TIAM2 FAM3B GPA33 CDKN2D CHST2 REM2 MMP25 SOD2 PTGIR PRDM1 ZFP57 CXCR4 RAB44 CCR7 SOWAHD CXCR2 GGTA1 PXN SMCHD1 IL18RAP INSL3 ADTRP PHACTR1 ANO5 LCP2 ATP13A3 OSM FCN1 HP OLIG1 EMB FBXL13 SLC22A4 SMOX KLHL29 H2AC7 PLAU CYP2U1 TLR2 ECE1 IRAG1 DENND3 PCOLCE2 CDA LSAMP
Column: 12931_2020_1544_MOESM2_ESM.xlsx-limma_COPD_RIN_corr_by_filt-GeneName
Caption: A comprehensive compilation of results is provided as Additional files **2**  Additional file 2. Results of the differential expression analyses

Genes (705): S100P DOCK5 FOLR1 THEM6 RIMBP3 SLC2A1 H2AC21 CACNG6 TRIB1 CHST7 TCP11L2 IL2RA GPR183 FIGNL2 CLEC4E LTB4R MARCKS PDE4B CMTM2 PEBP4 SLC44A1 TRPM2 PDLIM7 STMN1 JARID2 CSRNP1 RASAL1 ANTXR2 F5 GCNT1 IL33R PDPN ADAMTSL4 ELOVL5 SEMA7A ITGB3 VCAN RIPOR2 B3GNT5 MXD1 KATNBL1 ZC3H12C IFITM3 TNFAIP3 ZNF267 LIMK2 EFNB1 SLC7A11 CCR7 PPIF CARD19 EMB MMP25 SULF2 ITPRIP TPD52L1 IRAK3 CCDC71L LY6E VSIG8 KCNN4 LPCAT1 ZNF738 RFLNB NLRP3 PRR7 IRS2 QPCT IFRD1 PLAAT1 MCTP2 CREB5 MGAM TFDP1 FOSL2 FAM120C BACE1 MYB IFITM1 GPR35 IER3 TESC SIRPB1 CHST15 CYSTM1 SEC14L1 REPS2 UBALD2 CHADL BIRC3 IL1RAP GOT1L1 TSEN2 HAL ATP8B3 LMTK1 MMP7 PHLDA3 PLA2G15 NRIP3 ENPP3 FFAR4 C16orf54 LY86 MGAT3 SLC1A7 MUCL1 HSH2D CCL2 AMIGO2 R3HDM4 DGAT2 HADH SYNJ2 CFAP58 EPB41L4A SLC25A37 TGM3 ARG1 RMND5A ASB2 IL10 LRFN1 TLN1 SLC19A3 NHSL2 STEAP4 CRIP2 NFE2 RYBP ABHD17C CHDH CD55 SCARF1 ORM2 MAN2A2 DCSTAMP ZDHHC18 RASSF2 LSMEM1 IPMK RAMP1 ST3GAL4 STX3 NEDD9 INSL3 CAVIN1 PSPH IL18RAP ANGPTL4 IFI44L RNF19B SOBP PHACTR1 PILRB TIMP1 KCNMA1 CAMP ZNF493 GGTA1 CYP1B1 SHISAL2A FAM3B ALPL NTNG2 GGTLC1 TCEA3 DNAJB5 MANSC1 ATP2C2 ALDH2 NFKB2 CHST2 CASS4 NFKBID RUBCNL SMOX PTGER2 TACSTD2 PTCRA SERPING1 SLC47A1 ELAPOR1 BBC3 KANK1 ACACB KCNE5 FGF13 TNFRSF9 SPP1 TBC1D7 ATP2A3 FOXQ1 C17orf107 CXCR1 PTPN7 QDPR KCNK5 GLT1D1 P2RY2 AGTPBP1 MINDY1 CYTIP MATK TRH ZEB1 APOBEC3B ADTRP MX2 PELI1 HIF1A SPHK1 ATG2A PRKCB TIAM2 ATP2B1 PLIN4 DDIAS ASPRV1 KREMEN1 STAB1 SLCO2B1 ZNF365 NR1D1 REM2 GEM OSBPL8 FECH APOC1 TBC1D3B CSGALNACT2 C9orf72 CXCR2 NOTCH3 ZNF573 CLC RGS2 PNPLA7 IGF1R LRRC4 HCAR3 EGR3 SIPA1L1 COL18A1 SLC15A4 DRC1 KCNAB1 DYSF ASGR2 FGD4 NALCN NEFH EGFL7 S100A12 B3GNT8 ISG20 FCN1 TFF3 FPR2 STAT4 IL6R TPST1 CYP2U1 SLC16A10 MMP9 TNFRSF10C LCP2 LIPN H3C3 LRRC70 CYFIP2 BRAF PNPLA3 APOBEC3A MAST3 VSTM1 PIM2 IRAK2 NLRP6 AKR1B1 TAGLN CKAP4 ETS2 ADGRE3 ZDHHC8 SPRY2 NUPR1 SIDT2 SAMSN1 H2BC11 HPSE SOWAHD SNAI1 CLEC5A PNRC1 CLCN4 CSGALNACT1 SMIM3 GPD1 CTSC PI3 CXCL1 APOC2 TEX14 CYBRD1 TMEM45B LIF IRAG1 PROK2 GNG7 PHC2 MARCHF3 MAK DDX3Y DNASE1L3 MVB12B SPINK1 BTNL8 VPS37B ADORA2A DEFA3 CCR3 PLPPR2 SDC1 PHF20L1 PDE2A PPP4R2 ADGRB1 ANO5 WTAP ZNF445 INPP5A TLR7 WFIKKN2 PPP1R15A TNFRSF8 SH2D3A MNMIP1 SEMA4C BEX1 FGD5 PLK3 FLOT1 HS3ST3B1 H2AC7 MTSS1 TAMALIN AMPD3 H2BC12 TMEM121B H2BC17 SMCHD1 SLC2A3 HIC1 HES4 DENND2B FAM209A PID1 IGFBP2 LGALS2 TRAF3IP3 TNFSF14 PLXNC1 CSF3R COXFA4L3 PRDM8 PGGHG CEACAM3 FNIP1 PLIN5 ADAM8 P2RY14 MYO1A ARAP3 H2BC9 IVNS1ABP LRG1 NBEAL2 H3C13 BMP6 MXRA7 TREML2 S1PR3 VEGFA DDIT4 SIGLEC5 CDKN1A PTGS2 MYBPC3 SATB1 PMAIP1 SLC22A4 GPR68 VGF PAK1 C2 IL1R2 PTPRE TLR2 TPSAB1 OSM CRYAB TMCC3 GALNT14 AOC3 SLC2A14 CDKN2D SLC37A3 LAD1 CSF2RB TUBA4A SLITRK4 NCR3LG1 UPB1 CEBPE MMP1 GLDN INSIG1 FRMD4B FAM89A CCL7 CDC42EP2 H1-2 SNN PACSIN2 SDE2 KCNJ2 MPZL3 ATP13A3 ERN1 CPD ACKR3 SFN LDLR SPACA6 AR PHOSPHO1 IRF1 ARL5B DACH1 CHST11 ORM1 P2RY8 GHRL PLEKHB1 TNFAIP6 CHD3 NSMAF SLCO4A1 GCH1 DAPK2 HOXB6 CXorf65 LMNB1 UNC5B TNFSF15 HDDC2 PDE1B ARHGEF40 LGALS12 VDR ICOS AKAP5 CPE DEFA4 LTF GK FFAR2 CYP4F2 ALG9 TSC22D3 ALDH7A1 ITLN1 ICAM3 SLAMF1 ZC3H12A DENND3 LSAMP IL1RN AGRP EPOP ACVRL1 RAB44 PFKFB3 SERPINB9 HDC ZNF165 RUNX3 PLEKHG2 SKIL ABTB1 SHROOM3 CXCR4 ARID5B SYNPO NRG1 CEACAM4 GPR132 MARCKSL1 ITGAX AGO2 ITGA7 BHLHE40 MBOAT7 NANOS3 RUNX2 EMP2 RALGDS USP18 HES2 ARHGEF28 RBKS SPRY1 MRM1 GCHFR NIPAL4 CHD1 RMDN3 PPIC DCUN1D3 LRRK2 TNIP1 LILRA5 GBP3 H2AC19 MAMLD1 MMP10 H3C8 DUSP4 CPNE5 CCL1 PTP4A3 CEMIP ERAP2 SYNE2 CST7 GNG2 ANXA3 SOD2 SLAMF7 IGSF6 RHOH MMP12 ADISSP CTSF ECHDC2 IL3RA PELI2 SAT1 FFAR3 GNG4 PRAG1 NFIA AREG CCNJL RAB33A PGLYRP1 SPIRE2 RAB37 PADI2 THBS1 PRSS21 TECPR2 PXN PTGIR NAMPT YPEL3 LAMB1 IFITM2 CRLF2 JPH4 ROPN1L SLC45A4 LILRA2 FABP4 REC8 SELL RLF CFAP45 HAS1 GNG11 KCNJ15 SPARC H2AC8 RGL4 PPBP SLPI CD300E PER1 CEACAM1 ECE1 IL18R1 CABLES1 TPSD1 STK26 DNAH17 PLAAT3 HTRA1 H2AC6 VNN2 ST8SIA4 LAMA1 HSPA6 TCN1 ME3 LAMP3 CHI3L1 ADGRG1 TRAF1 ZSWIM4 TMEM88 ATP8B4 CES1 PTPRO SLC7A5 HCAR1 IL1R1 KLHL29 TNFRSF1B LAMB3 GPR84 LILRA1 MDK RAB3D CYTH4 C16orf95 CPA3 MYBPH TMEM71 BASP1 RBP4 CYRIA SIGLEC10 C11orf96 RESF1 FDXR GGTLC2 SEMG1 BCL6 TRERF1 IDO1 NDRG1 SELENOP TKTL1 ANOS1 MAFF HCAR2 CLEC4D FBXL13 ZNF395 C8B PLAU KMT2E INHBB CHSY1 ERV3-1 ADGRG3 CXCL8 KRT23 RILPL2 RGL2 TTPAL PSTPIP1 FHL3 OLIG1 PCOLCE2 PPP1R3B G0S2 ADAM19 HECW2 H3-5 FCAR LILRA3 DBN1 CCL17 AMPD2 BCAR1 DPYSL3 TAGAP CDA EPHX1 SPAG9 MET SERPINB2 TREM1 KLF2 CA4 OLIG2 TANK ICAM1 SLC22A5 DDIT3 CD93 ADM EDN1 CYP4F3 TMEM154 ADGRE2 KDM6B CHRNA10 ACO1 JMJD1C GGT5 VSIR CBFA2T3
Column: 12931_2020_1544_MOESM2_ESM.xlsx-limma_COPD_RIN_corr_lin_reg-GeneName
Caption: A comprehensive compilation of results is provided as Additional files **2**  Additional file 2. Results of the differential expression analyses

Genes (147): ABCA1 NSMAF PDE4DIP FAM120C TAFA1 SBNO2 LCK FKBP11 GOLGA8R NHERF2 AHDC1 ELK3 KIFC3 TRIB3 BCL9L RNF208 VSX1 BAIAP2 SH3BP2 ANKRD7 CD209 EXOSC4 CD99 LHX3 STAP2 C21orf58 SLC34A2 CD8A NPDC1 DIO2 LILRB3 LILRA2 PRKCQ LILRA4 KCNMA1 SIGIRR KCNA3 LAG3 PTAFR DMGDH PVRIG CCL5 SPINT1 SP7 MARVELD3 ENTPD1 IL17RA PLEKHG3 CAPN3 LRRC45 GALNT1 KCNH3 PUM2 TRIP10 SPSB1 CYGB XAGE1B KLHL5 MAPK11 IP6K2 USF2 PIP4P2 KHDC4 ECRG4 PLIN3 OR10H2 MGAT1 COXFA4L2 CASP5 FCMR PRB4 CD247 RARG NAGK NECTIN2 RRBP1 CXCR6 LSM14B ZAP70 TDRD9 SULT1A4 BCL3 CD8B OSBPL3 SDC3 PDE6G CYP2B6 RALGAPA2 CD27 GBP2 IRAK1 IL32 PROSER2 SYNRG PM20D1 C3 GGT1 HES2 TPP1 KAZN HAGHL BCR ARG2 TLR6 NPAS2 NAPA TFE3 SH2D2A SBNO1 SPATA13 IFNAR2 TPM4 WNT3A H2AC14 ATP1A4 HM13 SPOCK2 SLC35E1 ABR TNFSF13B RASGRF1 SLAMF8 CDHR4 GPR87 EHD3 MTMR3 BIRC7 CFAP52 AIM2 SUSD4 NADK2 A2M SPSB3 SERPINB1 EPX BCL11B LILRA6 TNS1 MYOF CRISP2 TULP2 SPANXN5 GZMK PGF TEN1 IFIH1 ABLIM3
Column: 12931_2020_1544_MOESM2_ESM.xlsx-QP_deconv_asthma_AM-GeneName
Caption: A comprehensive compilation of results is provided as Additional files **2**  Additional file 2. Results of the differential expression analyses

Genes (488): ESYT3 KLC4 VAMP2 RRBP1 MT-ND1 RAB33A MAP3K13 GJD4 CFAP77 OXER1 KSR1 QSOX1 PHLPP2 MYH14 NADK2 NDFIP2 SNX21 SLC47A1 C9orf153 CD79A SERPING1 SLC39A14 PTK6 ABHD17C RAB44 LTK DDRGK1 SELE ALDH18A1 KLF17 PTPN3 PHC2 GOLGA8R PLS3 MAP9 SRRM2 XK IQSEC3 FHL2 PRKCZ PHACTR1 RHOB DYTN VEGFA ADAM20 OR5L2 FECH CD40LG CIMAP1D MTR NPTN GGT1 TRA2B CELA2B HFM1 PRKAR1B SPOCD1 C1S CYTH1 EPB41L4A CNN3 EEIG1 INHBB YPEL4 ALOX15B LRP1 TET3 LCE4A SBDS TRAPPC3L ID3 RPL36A-HNRNPH2 ITGAX CNST GPATCH11 LUC7L MMP12 DNAJC6 BMP8B PIKFYVE C17orf107 FSTL1 PCK2 ADARB1 NR4A3 HAAO BLM SH3BGRL2 GZMA BAIAP2L1 STARD13 OAS2 CD2 SCNN1A BRI3BP MBTD1 VWA1 PDE4D ATP2A3 RAPGEF6 GALR3 KCNQ2 PDK4 ZC3HAV1L TBC1D10B PPM1B USH2A ARG1 H2AC21 CGN OAS1 COL11A2 PNMA3 TPTE GJB2 TMT1A AMZ1 SPRY3 UTS2R DUSP5 FOXP1 TSPAN32 GLI4 ZNF157 LMTK3 C19orf44 TPSD1 ING5 FSCN2 PDPR TMEM86B ITGB4 ZBTB1 FOSL2 TCF7L2 FAXDC2 PHF8 MBD6 DDX3Y HES6 XAF1 HIPK2 GOLGA6A TIPE1 PPP1R13L OR4K14 NPIPA5 CCDC144A GPR32 TNFSF14 ATP7A ITSN1 XAGE1B SIAH2 NR4A2 PPDPF PDE4DIP NOL6 SRPX2 ALMS1 LTB4R TRPC7 UTY CHN2 PNPLA7 SIGLEC14 RRAS2 DMD SPTLC3 EIF4B CELA2A MRGPRG DRC3 GZMK FAM78B NUTM2G INKA1 CX3CR1 EPO AKR1B1 SRSF6 NPHP3 LENG8 ARAP1 SPTBN2 GPATCH2L TBX1 MPRIP SLC34A3 MPZL3 SPN MXD1 HOXB4 BNIP3L IL2RB COPS9 IL1R2 ATXN7L2 RASA4B RBM43 CERCAM H2BC15 IFI27 SOBP CXCL11 PCLAF SPRY1 PLEKHM1 KAZALD1 VSIG10L CXCL2 MXRA8 NEURL3 PYROXD2 DPYSL4 FAM131C IGSF9 ADAMTSL5 CLK1 YWHAZ SH3D19 PLCH2 MUCL1 ORM1 MIEF1 VEPH1 KLF4 VCX2 CCDC177 PIEZO2 CIB2 SAMD9L SHROOM4 ADAMDEC1 KRT26 IL16 DUSP8 ADAD2 CDK13 P2RY14 BTNL8 HAPLN2 TLCD3B LENG9 AIF1L PSMD10 TDRD3 LDHAL6A IL4R H2AC8 GPR150 MYL11 BLNK TNNI2 SGSM2 SPNS3 PRR36 LIPE CHD5 MYH9 MAML3 DUOX1 BRD3 FAAP20 GOLGA8O AFDN HLA-DQA2 ELMOD1 DYNLT2 ZFAND5 RNF208 DOK3 MACROD2 SIGLEC11 CST6 GOLGA6L7 NAA16 IKZF2 FRY S100A2 SLC16A10 SCN3A ZBTB16 SIRPB1 SYCP2L HS3ST1 ODAD3 SANBR C1orf35 LYPLA1 SLC25A51 CYP27B1 CTTN S100A1 TMEM95 C9orf72 BACE1 ZNF141 ZNF467 LRRC75A EIF3C DMTF1 ORM2 MMP19 IL1R1 SMG1 TSC22D3 LAT2 PSD BEST3 TRIM11 DES FAM110B RIMS4 STXBP5 GOLGA6L9 SOX13 LAMA4 SPRED1 SLC24A3 NECTIN4 PFKFB3 PAWR CD72 IMMT ZNF710 ARHGEF28 C8G LHX3 FLNC GADD45A OCIAD2 TAGLN IDO1 HDGF DDX17 PHEX KLRG2 PTGDS HP1BP3 FZD4 CFHR2 DSP MYBPH LMTK1 IRS2 TSPAN8 ADRA1A DENND2C RNF126 KLF5 MAFF CDKN1B CTDP1 LEF1 FKBP5 LIN9 SLC22A7 IFI44L SMO S100A5 ZNF763 BPGM DUSP14 C1R MAP4 CAPN5 ANKRD36B C16orf96 AGFG2 MNS1 GRIK3 PRR5L FGD4 FGFR2 ERBB3 MAGEA6 ZNF215 LYPD1 PER1 PSPH CCL15 ACACB SCD DHRS9 ZNF248 RABGAP1L PPARG ZMYND11 HCN2 SSTR3 TOX2 SMIM5 SDCCAG8 KLF7 PTPN22 USP18 CYGB UBD SLCO4C1 SYNGR4 SELENOM CTNNAL1 FOXO3 TMEM200C SMG5 ASRGL1 CMPK2 NTRK3 GPX3 MMP1 S1PR1 SNAPC1 LPAR3 RIGI FAM222A KRABD2 PKD1 PDE9A STXBP1 AGO3 TARP RUNX1 LIN28A C1QTNF4 SNAI3 MTCL3 ZMAT1 PIK3IP1 FBXO11 KRTAP19-8 CA5B CCL4L2 CD37 PARP4 GCNT3 AKAP5 CASZ1 KDF1 AFAP1L2 MXI1 SLC16A6 USP33 SCN2B LIMA1 GOLGA6L4 KIR2DL5A AREG TSPYL5 NYNRIN PLEKHN1 GABRR2 KCNAB2 NUCB1 LSM14B SNCB RBM6 SPATA13 ICAM4 QKI MMP9 RGSL1 NUTM1 INSYN1 GP9 MS4A1 ERN1 SLC19A3 METTL21A CYP3A5 GTSF1 PON2 DDIAS ATF3 SH3RF3 DDIT4 GDA PNMA8B POT1 FOXE1 SRGAP2B PRSS38 GSG1 MUC20 NAPSA ITPR3 TMEM151A TLK2
Column: 12931_2020_1544_MOESM2_ESM.xlsx-QP_deconv_asthma_NG-GeneName
Caption: A comprehensive compilation of results is provided as Additional files **2**  Additional file 2. Results of the differential expression analyses

Genes (28): ATOX1 C8orf33 GPN1 CHEK2 PLEKHJ1 TEX44 ZBTB9 DCBLD2 ZNF766 RAD17 PLAG1 TBX21 ATP8B3 PSME2 MMP13 PRXL2A ZFP14 CIAO2A RPUSD4 RNF7 BCL7C SS18 POFUT1 CENPV PHGDH CXCL9 LRRTM2 SEC63
Column: 12931_2020_1544_MOESM2_ESM.xlsx-QP_deconv_COPD_AM-GeneName
Caption: A comprehensive compilation of results is provided as Additional files **2**  Additional file 2. Results of the differential expression analyses

Genes (2076): HYPK ZNF354B TBC1D9B TMEM208 MIEF1 GGACT CHST15 TMEM245 AK3 GM2A CTNNBL1 MCUB AP5S1 DRC3 SRM CAPG LTA4H HMBS CDC42BPB SYNC ELAC1 ADISSP ANAPC1 WDR18 SEMA3C ZFY CENPF PTPA MRPL55 SPOCD1 ESYT1 ALG14 HSD17B12 UBFD1 VAMP5 DAB2 SAMD13 CCDC88A SCO1 NFS1 FAM110B SEC11C MRPL39 PAAF1 HAGH KCNAB2 LSM2 UQCC5 PSME2 ACVRL1 TMEM151A NHSL3 DDHD2 P2RX4 EMC10 STAC3 LYAR CSRP1 CAVIN3 NOXA1 ZNF248 CDKL1 MRPS7 SERGEF TPM1 NAPEPLD KIF2C ARMH3 SRRM2 TADA1 CCNQ STAC MANEA VAMP8 UBE2E2 AGPS NCDN LGALS1 CALR ZNF283 NDUFV1 MITF PIH1D1 TTLL11 LAIR1 KLHL29 PI4K2A GGT1 APTX NHLRC3 HAVCR2 SLC4A8 NDUFS5 SOD1 SLC25A19 PIGP PIK3R2 TTC38 PCCB CYFIP1 AGPAT3 ORC5 SAC3D1 COMT DROSHA CSTPP1 BBS5 LAMB2 C10orf95 SLC25A46 C2 RNH1 DYNLL1 ZDHHC4 CNST TRIM47 EMG1 ISG15 SLC31A1 SLC25A51 ZNF461 RAPH1 STX12 TUFM DYRK4 CSGALNACT2 EXOC3L4 PTCRA CIBAR1 TMEM14C CCNB1 FAM78B COMMD3 ARHGAP5 DNASE2 ADAP2 EBNA1BP2 KLHL25 TMEM102 MRPL4 ZDHHC11 CHST12 ANGEL1 SMARCAL1 NEDD9 PAICS THNSL2 RIDA GABRR2 GUSB DHX58 MRPL47 PSMD2 RBFA GADD45A INKA1 TTC5 TPD52L1 HLA-DQA2 APRT ECI2 USP36 SLC25A17 C10orf88 FANCF TEX261 FOLR2 KIF1C PCBD1 DECR2 LDAH GPD1L PDCD5 SDSL BIVM PLEKHA4 SLFN11 ZNF607 NDUFS4 COMMD9 SLIRP SMCO4 PTPDC1 MAP3K13 KNSTRN TBCE KRTCAP2 VMA21 NPM3 CDPF1 ASPSCR1 FAIM ZNF420 DDB2 SETD7 SPART HDGFL3 GNG12 FTSJ1 SAMD10 IL32 MRPS28 UCHL3 ZNF35 SHLD1 MTO1 GEMIN6 CPLANE1 ACE AAMDC EARS2 SMARCE1 IL27 TPRN TXNL4A COPS8 ADH5 SUMO3 MCUR1 JAGN1 FASTKD2 DBNDD2 MTX2 NOC2L EXOSC10 SPIN1 FBXO10 ZCCHC4 BORA CEP68 ZNF879 EPDR1 VAC14 TMEM230 CCNJ ARL2 TLK2 L1TD1 PLBD2 EEA1 MOV10 ATP5F1A CHCHD4 CMKLR1 HMOX2 FGD4 RANGAP1 PKD2L1 IBTK KCTD6 ADORA2B PDE6G ABCE1 HIPK2 TXLNA DPM2 TP53I3 MYORG MTHFD1L ERI2 MBTPS1 SKIC3 NCEH1 GNAO1 HMGXB3 GIPC1 PDE8A KIR2DL5A TMCO4 MESD GPATCH2L ITPA MRTO4 FAM76A ZNF765 ALG8 COA7 NRP2 ZNF529 LTK ARL2BP VARS2 ANKS3 CEBPA TRIP13 TMEM255A SLC25A5 XPO5 CREB3L2 MBD6 SMAD6 DNPH1 COQ5 C5orf22 SLC2A14 PSMB7 ST7 SLC35D4 NDUFAF3 SLC29A3 REXO4 MMD CCDC88B TRPV2 SLC25A20 ELP6 PKIA E2F1 FANCC CAMSAP1 PDLIM5 HSD17B14 CAPN2 SDHAF4 NICN1 PSMG1 NAP1L5 METTL8 ASPHD2 RPE MBLAC2 NAXE TCEAL4 ITGB7 TTC7A MAF ARMCX1 LARP1 C1R SLC27A3 DNPEP CAD AGO3 ZMYND15 ABCG1 ALG10 TMEM141 SLC35C1 ATP5MF C16orf95 VDAC1 COX16 FARP1 C5AR1 MATCAP1 SLC27A1 NDUFB8 UTP4 FNDC10 WIZ GCG PPIL3 EPHA8 BLNK STXBP5 MYO19 HYAL2 OBI1 TROAP LDHD PALB2 SPINK6 NMT1 HDDC2 B3GALT6 ACYP1 FICD CNIH4 CYP2U1 POLR2L MTHFD1 LPCAT3 DNAJA4 IFI27L2 DST CBR4 SOX13 FITM2 TMEM150A AKR1A1 NHP2 HLCS ACER3 PSPH DNAJC5B MRPL17 RAD51AP1 PPARG ENOX2 ANXA2 DOK3 PRELID3A WFS1 BTBD6 CACYBP DCAF4 NR2C2AP RCCD1 STAT2 MTAP STT3A BCS1L ADAM20 CDCA7L DHODH ZNF823 SYNPO AIMP2 DPP9 TMEM160 NICOL1 TIMM10 CHDH RFC4 SLC2A8 ZNF22 ABHD6 GATD3 PPP1R26 CYB5A ZFP1 CLK1 GZMH LDHAL6A CNDP2 MACROD2 BLOC1S2 CORO1C CD47 HINT1 RNASEH2A TRUB2 KLF2 ALDH2 THOP1 ZDHHC8 SPHK2 GLRX2 NVL BCL2L1 RABEPK DNAJC15 DHRS4L2 ZFYVE19 METAP2 PIGT DYNC1H1 BCAR1 RAPGEF6 MORC4 RAD23A ZNF789 GLS TIMM10B CLEC3B DSTN BMS1 TTC27 FTO IER3IP1 AHNAK THTPA PMFBP1 IFT38 PLAAT4 SLC22A7 NDUFC2 MINPP1 ZFP41 NUP205 PDCD2L TENT5A C11orf24 DUSP23 HSPBP1 PCDHGA2 ADCK2 SDR39U1 PNPLA4 EFTUD2 SNRPF NUP42 ZNF613 MDFIC SMIM5 NARS1 SAMD4A YIPF2 TP53I13 XRCC3 PTPMT1 LIN9 ZNF621 LRRC59 COL11A2 SOX4 SCCPDH SPTAN1 NIPA1 UTP20 LIMD1 PLCB1 ASIC4 EFNB1 ATP5PO STIMATE KLC4 IGSF9 ZNF569 SEPHS1 MRAS RPH3AL SOAT1 CEP15 CCDC12 ABCB5 HSD11B1 TUBA1B C1orf162 SLC25A24 HFE AKAP7 PDHA1 DYNC2I2 PTCD1 PPP4R2 NOP14 CLCC1 PIK3IP1 LY9 CXCL11 TIMMDC1 TAMM41 IDUA MRPL13 PCNA CFAP97 SLC5A6 ATP9B ST3GAL5 UBA5 TRUB1 TRIM39-RPP21 PREB NOP2 CCDC51 ATP5PF NUDCD2 CHAC2 GCSH EEF2K VAMP2 TSEN15 HECTD2 PSMD7 MECR GINS2 SCIMP ACAT1 RECK NUP43 PSMA1 MRPL36 RMND5A POMT1 DCSTAMP SLC33A2 PRMT7 AGPAT2 PRH2 CMC1 CCDC25 PPIC HSPE1 RPUSD2 CALU EXOSC7 MRPS12 LRRCC1 TMED10 MRRF RANGRF HAPLN3 PLOD3 XAF1 PDIA5 GALM ZFP64 ZNF470 NDUFA6 AGL ECI1 C1orf141 GCOM1 POP5 TRAM2 S100A1 ATIC SH2D4B MS4A6E SNX3 NUPR1 ACSL3 FAM174C STOML1 ZNF428 MRPL19 ARRDC4 VDAC2 TFRC POP1 TARBP2 USP18 ARHGAP6 ST13 FGD2 PJA1 RIOK2 ZSCAN26 AP1S1 ERMARD ATP5MC1 ARMC10 TMEM144 ZC3H11A TMEM229B APOC1 MRPS17 MYL11 PIKFYVE PHGDH FPR3 RRS1 TCAIM GTSF1 FANCG FASTK RNF14 SLAMF8 BCAR3 TTC23 TIMM50 PLEKHA7 SRSF8 DTWD1 SORBS3 NDUFB4 GCHFR BUB1 SSRP1 BANF1 TOGARAM1 CELA2B DIMT1 GGCX MRPL58 RAD50 CCT7 TRAP1 LIN7B SNX2 NME2 DENND1B NAA20 CCDC90B GANC NSD2 ZNF436 UBE2T MZT1 REXO2 ATP5IF1 IFI44 DDIT4L RPTOR TLE5 CNIH3 ESD GATB ZBTB9 CD2AP MADD PIGS PHAF1 BLOC1S5 LAP3 LMAN2L EIF4B LARS2 PLXND1 CRELD1 C1orf35 DDX3Y TMX1 FMNL2 ZNF573 PPDPF C1orf53 PLA2G7 DPP3 MRPL48 JMJD4 SPRY1 PDLIM1 DDO RIC8B ATAD3B GPNMB CDKN2C LSM7 DHX30 UROD MCM3 TMEM161B ZNF614 JARID2 RARS1 C1QBP DUS1L NUP85 PTPRO MIER2 TSR2 ANAPC10 FUOM CES1 CMSS1 HNRNPLL TUSC1 COMMD10 SETD1A ZDHHC16 IL1RAP NDUFA9 DARS2 COG2 DOCK5 MZT2B SMARCA4 NDUFB7 MIPEP IDNK CASKIN2 TK1 POLR1G SPR MRPL41 FOXP1 LAMTOR2 RPL26L1 ZW10 RPP38 ZNF561 G6PC3 SHPK LMNB2 C3orf18 ATRAID ANKMY2 PDE6B COX11 FOSL2 DNAJA3 POLR2I CCNE1 DCLRE1A GTPBP6 ECH1 DNAJC19 FN1 TMEM135 ACOT7 SLC38A7 HACD1 SELENOH JKAMP ZFAND5 HSPA8 ANTXR2 CXCL10 TUBB2A AIFM2 ME1 INTS14 ZNF880 ARL6IP4 EPB41L4A ASB13 SORT1 GBP7 AGO2 RHBDD3 NAE1 PFKP SSBP1 CFAP68 SULF2 XTBD1 AK8 OAS1 POLH KCTD5 COL8A2 ITFG2 MRPS5 ERAL1 TMEM129 UNG RFXAP PTDSS1 FKBP4 KIFAP3 DNAAF9 ZNF256 SLC39A13 NPRL3 B3GNT7 FAM89A SNAP47 PCYT2 SYNJ2BP NREP TMEM126A CCDC106 ZNF618 PURA APOL3 ARAP1 TSPAN8 LMO4 RAN DDX28 HSF2 CRTAM SPATS2L C15orf61 MRPS15 CDKAL1 MRPL9 COPS9 TMEM37 RBM45 TEX14 QPCTL SUFU MYDGF PRDX1 DPYSL4 PAQR4 HERC2 CEP70 DENND4C VTN APOOL SLC35F6 SNX24 RRP9 CMC4 MMAA RNF26 TLR3 TMEM177 PACS2 POP7 RFX5 COA6 RIMBP3 GSS PGM3 MRC1 GTF3A PRKX PREP HGH1 BMP8B SNUPN DZIP3 SIGMAR1 LGALS9 ANKRD29 HSPA4 VPS35L GINS1 PSMD14 BAG2 RWDD1 TPSD1 GSTP1 TCEAL1 KITLG BCAT2 CD5L FARSB PAIP1 LNX2 DCP1B SCARB2 METTL3 CIAO2A ARV1 BMI1 B3GNT2 IL18R1 WDR7 CDK18 ERG28 MRPS11 CHD1L IFRD2 TRIM35 OSBPL1A POMT2 CKS1B SLC68A1 KATNAL1 METTL26 BBS12 HPS4 CD81 VSIG4 TMEM203 ENDOD1 NDUFB10 CTSB CPT1A ZNF526 TSTD2 APPL1 TUBG1 DLAT SCP2 BTBD3 TOMM40 ZNF416 MSTO1 CLPB MTNAP1 NUBP1 WDR24 ZNF480 HPGD RSRP1 CCDC91 EIF4EBP1 PSMF1 COX20 LHFPL2 EHMT2 RTN4IP1 ZCRB1 PLIN2 FBXL6 CD276 ENPP4 TIMP4 MCM8 ALG5 ZNF616 TIAL1 STPG1 GLB1 CCT3 LENG8 PNPLA6 MRPL15 SNX4 NOM1 CIITA IDH3A COX5A UTY MYOM2 GOLGA7B TSC22D3 CRLS1 BCAP31 CNPY2 TRAPPC13 TTC12 MRPL24 BHLHE41 GALE CDT1 TBX21 SERPINH1 RPS6KA2 EMC1 ZBTB4 PEPD OGFOD1 OAS2 ATXN10 ZNF816 TBC1D31 SIAE IFTAP RNF214 ZNF28 TTC7B GGCT TIMELESS COXFA4 SNRPD1 RAD51 TEX2 ARMCX5 DDX54 NIFK TMEM88 EMC4 PA2G4 LCE4A HACE1 GNPDA2 LAT2 ZZZ3 IFI6 KLHL42 TMED3 RTCA CLDN23 YBX1 ZC2HC1A CD151 CD180 MTMR2 HSP90AB1 ZNF777 MRPL21 ECHS1 PSMC2 MDH1B GTF3C3 MPV17 IFI44L YWHAQ DHCR24 MAST2 CCDC6 DHX32 PAOX ZNF345 PEX19 PARP2 CHTF18 ZNF250 APIP FUCA2 CYP27A1 TRIO HAAO ACSF2 CETN2 STARD7 SUSD1 UQCRH SPATA20 TIGAR CIT BCAP29 MRPS35 PPIL1 RMDN3 PRPF19 HABP4 NPL CISD2 MICOS13 SNX30 NF2 TCEAL6 BSCL2 TCF7L2 POLR1C HADHB PCED1B UQCRQ SPRING1 MUTYH DDX56 CCNB2 FRMD4A GLMP PCID2 WDR41 ANKRD52 ZNF268 SLCO2B1 METTL13 CUL4A HLA-DMB SMO MDK HPS6 ARMCX2 DENND2D HLA-DRB4 KIAA1191 RNASE1 CD40LG CELA2A FCSK ZNF558 HACD3 VTI1B CLCN5 ZDHHC24 MORN2 MRPL32 SRFBP1 ACVR1 GP9 MBNL2 ZSCAN20 PDSS2 NDUFS8 CMTR2 DEXI PYCR2 TACO1 SRPRB IL27RA JOSD1 KIF11 PTGR1 CCL8 PROS1 ALDH1A1 VEPH1 P2RY1 NUBPL C2orf69 SEH1L AFF4 SFMBT1 RFC3 HNMT XAGE1B TMEM267 C9orf153 TSPAN3 TYMS TULP4 PTPRM HSD17B8 IL17RB RABGAP1L RSAD1 NCBP2 WDR3 RABEP2 MRPS21 AGA HACL2 CDC23 MRPL22 RDH14 MTRES1 DCUN1D4 RASSF4 NAGLU MRPL37 KRAS PPP2R2B ABCB10 BTBD1 PEMT SPRED1 NDUFA3 CYTH1 SLC25A43 AIMP1 TRIP6 PLXNA1 URM1 TMEM242 SCAMP3 SMC2 PSMG4 AKIP1 DNASE2B TM2D2 NEFH CDCA5 ETHE1 TEDC2 TTLL1 BCL6 ZNF267 RABGEF1 TMEM35B WDHD1 MOB3B CLIC2 EFR3A CTSO ITGB5 ATP5PD ICAM2 DDOST ALKBH3 RUSF1 LRFN4 FGFR1 ADPRH LTV1 MECP2 SELENOW PLAA ASPM SLC7A8 CDK5RAP1 UMPS NOSTRIN NAGA CASP6 DOLPP1 MDH2 GSTM1 TSN SLC9A6 JHY CRYL1 RWDD2A SIGLEC1 B3GNT5 MRPL27 NUDT19 GK MRPL40 FAHD2A FBP1 VARS1 EI24 ARHGAP18 FAABTP RRM1 HAUS6 UGDH NDUFB2 TRAM1 CDK4 UBD MAP3K7CL ZNF691 SSC4D TFPT NDUFS3 ZFYVE28 SPTLC3 ZNF786 PCCA SLITRK4 MARCHF9 GSTM4 TUBB3 AIFM1 SNX12 UFL1 SERPINB6 CHCHD10 BLTP3A POLR3H ZNF280C PRMT6 PSD3 TMEM214 KIF17 LDLRAP1 WDR12 NDUFAB1 SIRPG DTYMK ACADM PNLIPRP3 NDUFV3 GART PHF20L1 NIF3L1 CIPC PIR PSMB2 P2RY12 UQCC2 COMTD1 PHC2 LY6E ARHGEF10L ZNF579 DNAJC6 RBBP9 ATP1B1 SNRPC COLGALT1 BAIAP2 KIF16B HINT2 RAD1 UBE2Q2 ELP4 RSU1 SLC25A30 AP2S1 KICS2 ABHD14A SEC22C PRIM2 MIX23 ZNF550 SLC38A6 FAN1 PDXDC1 AFG1L STARD13 NDUFA5 PDZD11 CYTIP TNFSF12 NDC1 SLC37A2 SLC46A1 CAMK2D RNF135 VPS45 NDUFAF4 SLC49A3 H4C13 CFAP298 PPA2 ABCC3 TMEM201 PPIE AP1B1 TUBB6 WDR5 RP9 ZNF584 ZNF583 SLC38A12 POLR2K DPY19L4 SLC25A32 ACAD9 ZNHIT3 ZNF329 THEM6 WDR81 ZWINT QDPR CTDP1 B4GAT1 MRPS30 DES TDRD3 PTRH1 AP2M1 FBXO31 DNLZ EIF3C RAB3A NCAPD3 PLAAT3 RBX1 TMEM42 CAPNS1 KNOP1 IL16 SHMT2 BLVRA ZFP82 DENND2B FBXO5 ATP5MC3 ZMIZ1 DOCK1 PMEPA1 RCL1 HADH MRPS18B CALHM6 B3GLCT SNAPC2 SSB NEXN ENTPD6 CTPS1 GZMA MGST1 CDK13 ZNF197 MRS2 ZC4H2 ATG4C PLCD1 TUBA1C ARHGAP17 UAP1L1 TNS3 H2BC15 IMP4 SH3RF3 MRPL18 HLA-DMA G3BP1 TOMM70 ANKRD22 FDX2 RMDN1 ZNF382 RDH11 HDAC2 PLA2G15 GOT2 DESI1 HHAT SCPEP1 CDKN1B CMPK2 GRWD1 YWHAH ZNF260 TIMCC CCDC127 TOMM5 DDX1 RAP2B SMARCAD1 DBI TMEM106C SERPINF1 CYP4V2 GAS2L1 SLC12A7 ZNF347 PAQR5 TMEM62 BPNT2 NAGPA NME1 ALKBH4 DNAJC9 BPHL BST2 CCDC14 GBP4 COA4 RFESD SOWAHD ME3 PPIAL4A TAF1C RFK RASAL2 KCTD12 CASP7 YIPF5 STK4 RRAS WDR90 JMJD1C GLYATL1 PAQR8 FAF1 FAM241B ACSF3 SNRNP25 CUTA PBDC1 ZDHHC9 ITGA6 PPIA POLR2H TRIB1 CDK5 GNPTAB SIK1 GATC PTGES3L-AARSD1 ZFYVE21 HEATR1 CORO2A KNL1 PXMP4 LMAN1 ZC3H14 CLOCK GPAA1 HEXA TFCP2L1 ACOT13 CXCL9 CKM NUDT9 ACAA2 DOP1A PCBD2 LYSMD4 RANBP1 PEX14 C8orf82 EEF1AKMT1 ZNF302 OSBPL10 DIS3L CKAP5 FBXO11 MLPH STRADB PGRMC1 APEX2 IFI27 SIRT5 FKBP9 MOSPD1 PDCL CDK2AP1 TIMP2 MESP1 ZC3HC1 DNAAF19 IRF8 FGD6 YARS2 PYGB METTL1 BHLHE40 GAA CBR1 ITGB1BP1 INF2 MFAP5 LIPT2 CLSTN1 PSEN2 CCT6A ASPNAT GLUD2 YAE1 PARL RHOBTB1 EMC7 GOT1 NOC3L ZNF709 DRC4 CNTF PIGK SSBP4 CTSH ABCG2 PTRH2 HDHD2 SNX17 NUDT14 TMEM150B ZKSCAN7 MRPL3 VEGFB GLRX3 TSLIG3A RCN1 CCDC34 EPSTI1 POLR1B SRR P4HA2 MON1A RAPGEF3 UBAP1L CDC16 PHF8 TMEM254 GPBAR1 CMTM7 ID3 SND1 GMPPA MRPS26 SEC13 PPP1R16A HDDC3 TMEM147 TIGD2 CSE1L NBDY ZNF134 OIP5 FAM177A1 ACOT11 FZD2 ZNF23 XPNPEP1 PHPT1 SNAPC3 GTF2H5 GSG1 TUBE1 SLC22A5 VANGL1 GNGT2 PSMB5 CCDC92 POFUT1 EEF2KMT FABP5 ANXA4 EXT2 TUBB FAM20A PLPP1 GLO1 LYPD5 S100A13 BNIP1 FAM20C NT5C ECE2 INTS7 CCT4 HTRA4 YWHAG RTRAF NEURL3 NDUFA7 LRP8 CBR3 LPIN3 RPP30 RAB42 DPP7 FXN PSMD1 LSM5 GPN1 FAM50B FECH DMAC2 NPC1 DNM1L TMEM14A CEP170B CASD1 PSMD10 SMIM30 PON2 ST14 DDX10 EED SFXN3 ZBED3 PIAS1 MKRN2 TMEM223 UGGT2 MDH1 RBL1 TMEM109 FBXO7 FAM78A POGLUT3 TPPP YIF1A PCDHGA8 CNTLN VKORC1L1 DISP1 SCOC TSPAN15 HDHD5 HAUS2 MRPS23 ZNF184 SLC39A11 TCEAL5 TRPM4 SREK1IP1 BBS2 NUP35 EPB41L1 TMSB10 CRYBG3 TCHP TIPIN MAST3 MRTFB DPYSL2 ARL1 ZNF468 LIMK1 ZNF280B CALHM2 TAF6L WARS1 ZC3H7B MRPL16 ELAC2 CEP128 TANGO6 ANKRD40 PPP2R3A MFSD1 POLR3F KLF11 JUND DIPK1A FHIP2B PRORP DDX19A PARK7 PDIA4 IGSF22 EIF2B3 ADAM15 RNF187 PEBP1 DRG2 LGMN ARMC1 DISP2 CDK2AP2 TSFM ENOPH1 DPCD GMFB NCK1 TMEM106B POGK FGD5 NUDT17 ACTL6A RTL8B H2AJ ZNF593 ALMS1 PELP1 TRIM65 WWTR1 ISOC2 CENPP EXOSC1 GALNT6 SCN2B IDE MGMT QSER1 PLXNA3 SLC52A2 ROMO1 TMEM63A CMPK1 TIMM21 MAGOHB TCEAL8 ZNHIT6 HLA-DOA EXO5 AKR7A2 IVD GOPC IQSEC2 HCFC1R1 UBE2D4 HSD17B10 UBXN8 FAM120C ACP2 PIN1 NDUFA8 ATP2A2 ZNF219 C1S RAP2A FSCN2 ULK4 MARVELD1 HES6 CCT2 TTC8 ZNF619 SNRPD2 ADA2 CD2 SLC41A3 SNX5 TREM2 IDH1 MREG HEG1 PLPP7 NACC1 SHARPIN SUCLG2 DET1 MAK16 NSDHL PROCR ERC1 GGA2 ARF6 CARD9 BMPR2 VLDLR PAK1IP1 GPATCH2 RASGRP3 TMEM263 ZNF25 ACRBP ZNF493 EPRS1 LDHB NOP16 RTCB RCAN3 ING5 ZNF232 ACADVL RPN2 TMCO2 AQR SLC17A9 PPARGC1B PSMA5 ACO2 NUDT18 CASZ1 LMNA CEP290 GRHPR ATG4A COA3 KPNA2 AXL ALAS1 SHTN1 MLST8 TMEM192 PHLDA3 ECHDC2 C1orf198 GCN1 AKR1C3 SLC10A7 ACOT4 MFSD6 UHRF1 PCK2 MRPL11 DNMT1 CNIH1 SNF8 ADTRP SNAI3 DNAJC30 ZBTB8A PACC1 COPRS PRRC1 FAM234A PFKM AKT3 GPATCH4 SDF2L1 SLC29A1 SLC6A6 MRPL51 BIRC5 ANTKMT TMEM9B ACY1 ARMCX6 SMYD2 ULK3 CEBPG NRP1 MOSPD3 ALG1 C1orf174 CMC2 DCAF17 FOCAD C16orf96 ATP10A SNCA NTAN1 SIDT2 OCRL PGAP3 ATP2B1 SELENON INCENP RNF208 PSMG3 B3GAT2 RPS27L ZWILCH BOLA3 LLGL2 ABHD8 TMEM209 SCARB1 BARD1 RHOBTB2 ALG3 METTL5 MRPS2 FBXO25 ZNF544 HIRIP3 IRS2 CD36 OASL UBE3B MGST2 IFT54 WDR43 BCL2L11 SPSB2 DESI2 MIIP COMMD1 SOWAHC CCDC30 FBXO6 ERCC4 POLRMT MTURN SARS2 RAD51D PTDSS2 KLF7 CENPE MGAT3 C1orf54 VPS37B RACGAP1 VAT1 C1QA TCTN3 PDCD1LG2 PHYH CNP OLFML2B RMI2 CRIP1 DYRK2 SLC37A4 FN3KRP MYOF CENPN NDUFAF5 GPI BMPR1A GCNT1 PMM2 FRRS1 SPIRE1 RAP1GDS1 CENPW TMEM126B PSMB6 ACP1 WDR77 IMPACT WASHC3 FXYD6 DCTPP1 ALG1L2 SHLD2 MAN1C1 ATOX1 SMYD4 ANKRD39 PHACTR4 LIPA BNIP3L SANBR DYTN DCXR SETMAR ZFP30 SMN1 PRNP GPR32 PWP1 NEIL1 CDC45 RINT1 PNPO ABCD4 MAP4 ZNF449 NSMCE4A MS4A4A TRIAP1 PARS2 CCDC167 H4C3 PLD3 GLUD1 SLC66A3 ATAD3A SNX7 TNFSF13 NIT2 EPAS1 C1QC ALDH3A2 SCFD2 CRAT PSMA3 ZNF512B PRDX4 MGST3 PARP12 UQCC3 LAS1L LGALS9C INPP5F POMGNT1 TIMM8B IARS2 ALDH18A1 TARDBP HS3ST1 NENF WWC2 LIMA1 TRIM14 SNTB1 HSD3B7 SAMM50 NR1H3 NUSAP1 COX14 S100A5 HEXB SKIL LRMDA COX7C ACO1 ZFP90 ANOS1 LILRB5 COX6C KLF8 WDR62 DHRS4 KLHL9 PDIK1L EXOSC8 CLIP4 DNHD1 PEX7 SLC25A39 MRM3 PAQR3 AQP3 CD99L2 TMEM18 LPAR5 PLEKHG6 UQCC1 P2RX7 ACADS TRAPPC2L ZFYVE26 PRKACB FAM86B2 STX18 PHB1 IFI27L1 SERPING1 TEDC1 BOLA2B MRPL34
Column: 12931_2020_1544_MOESM2_ESM.xlsx-QP_deconv_COPD_NG-GeneName
Caption: A comprehensive compilation of results is provided as Additional files **2**  Additional file 2. Results of the differential expression analyses

Paper: PMC7574293 (part 3 of 3)
